Paper: PMC5114355
Source: Rummagene, which extracts columns of genes from supplementary tables. Genes are given as human symbols even where the study used another organism, and not in the table's order.

Column: JMNI-16-122.nxml--Antigen
Caption: production, and other innate genes trended towards or were significantly up-regulated following OST+VML injury (**Table 3**)  Transcriptional fold changes of innate and adaptive genes following OST and OST+VML injuriesPattern Recognition Receptors (PRRs) and Co-receptorsGeneCD14DDX58 (RIG-1)NOD2TLR1TLR2TLR3TLR4TLR5TLR6TLR7TLR9Signaling Molecules and Transcription FactorsIRAK1IRF-3IRF-7Jak2JunMapk1Mapk3Mapk8Mapk14MYD88NFKB1NFKBIAStat1Stat4Stat3Stat6TRAF6Cytokine/chemokine and Related ReceptorsCCL12CCR5CCL3CCL5 (RANTES)CSF2CXCL10Ifngr1IL1AIL1R1IL6CXCR3IFNAR1TNFAcute-phase ResponseC3C5AR1CAMPCRPLBPInflammasomeNLRP3IL1BIL18Casp1Casp8UnclassifiedMX2ITGAM (CD11b)Lyz2SLC11A1MPOFaslgADAPTIVE IMMUNE RESPONSET lymphocytes - Activation and Adhesion MoleculesCD1D1CD4CD40CD40LGCD8ACD80CD86ICAM1IL2IL23AT lymphocyte Phenotype - Th1/Th2/Th17/TregCCR6Foxp3GATA3IFN-gIL4IL10IL13RORCTbx21 (Tbet)
Genes (5): CD163 CD4 CD68 CD86 PTPRC

Column: JMNI-16-122.nxml--INNATE_IMMUNE_RESPONSE
Genes (52): C3 C5AR1 CAMP CCL3 CCR5 CCR6 CD14 CD4 CD40 CD40LG CD80 CD86 CD8A CRP CSF2 CXCL10 CXCR3 GATA3 ICAM1 IFNAR1 IL10 IL13 IL18 IL1A IL1B IL1R1 IL2 IL23A IL4 IL6 IRAK1 IRF7 LBP MPO MX2 MYD88 NFKB1 NFKBIA NLRP3 NOD2 RORC SLC11A1 TLR1 TLR2 TLR3 TLR4 TLR5 TLR6 TLR7 TLR9 TNF TRAF6
